Paper: PMC12030918
Source: Rummagene, which extracts columns of genes from supplementary tables. Genes are given as human symbols even where the study used another organism, and not in the table's order.

Column: ol-29-06-15050.nxml-Table_I-Gene
Genes (12): AXIN2, CDK12, ERBB2, GNAS, GRB7, LATS1, NFE2L2, PRKAR1A, RARA, SOX9, TP53, ZNF217

Column: Supplementary_Data2.pdf-0-Antibodya
Genes (6): ERBB2, GATA3, KRT7, MUC1, MUC2, MUC5AC

Column: Supplementary_Data2.pdf-3-ABCB1
Genes (17): ABCG2, ABL1, ABRAXAS1, ACSL3, ACVR1, ACVR2A, ACYP2, ADGRA2, AFF4, AJUBA, AKT1, AKT2, AKT3, ALK, AMER1, APC, APOB

Column: Supplementary_Data2.pdf-3-CCND2
Genes (17): CCND3, CCNE1, CD274, CD276, CD74, CD79B, CDC27, CDC42, CDC73, CDH1, CDH9, CDK12, CDK4, CDK6, CDK8, CDKN1A, CDKN1B

Column: Supplementary_Data2.pdf-3-DSCAM
Genes (17): DUSP4, DUT, DYNC2H1, E2F3, EDC4, EGFR, EIF1AX, EIF4A2, ELAC2, ELF3, ELOC, EME1, EME2, EML4, EMSY, EP300, EPCAM

Column: Supplementary_Data2.pdf-3-FGF3
Genes (17): FGF10, FGF12, FGF14, FGF19, FGF4, FGF6, FGFR1, FGFR2, FGFR3, FGFR4, FH, FLCN, FLI1, FLNA, FLT1, FLT3, FLT4

Column: Supplementary_Data2.pdf-3-HNF1A
Genes (17): HOXB13, HRAS, HSD17B4, HSD3B1, HSP90AA1, HSPA4, ICOSLG, ID3, IDH1, IDH2, IFNGR1, IGF1, IGF1R, IGF2, IGF2R, IKBKE, IKZF1

Column: Supplementary_Data2.pdf-3-MAP3K13
Genes (17): MAP3K14, MAP4K3, MAPK1, MAPK3, MAPKAP1, MAX, MB21D2, MC1R, MCL1, MDC1, MDH2, MDM2, MDM4, MECOM, MED12, MEF2B, MEN1

Column: Supplementary_Data2.pdf-3-NHEJ1
Genes (17): NKX2-1, NKX3-1, NLRP1, NOTCH1, NOTCH2, NOTCH3, NOTCH4, NPM1, NQO1, NR4A3, NRAS, NSD1, NSD2, NSD3, NT5C2, NTHL1, NTRK1

Column: Supplementary_Data2.pdf-3-POU5F1
Genes (17): PPARG, PPM1D, PPP2R1A, PPP2R2A, PPP4R2, PPP6C, PRDM1, PRDM14, PREX2, PRKAR1A, PRKCI, PRKD1, PRKDC, PRKN, PRPF40B, PRSS1, PTCH1

Column: Supplementary_Data2.pdf-3-RYBP
Genes (17): RYR2, RYR3, SCG5, SDC4, SDHA, SDHAF2, SDHB, SDHC, SDHD, SEMA3C, SESN1, SESN2, SESN3, SETD2, SF3B1, SGK1, SH2B3

Column: Supplementary_Data2.pdf-3-TAP2
Genes (17): TBL1XR1, TBX3, TCF3, TCF4, TCF7L2, TEK, TERT, TET1, TET2, TFE3, TGFBR1, TGFBR2, TIPARP, TMEM127, TMPRSS2, TNFAIP3, TNFRSF14

Column: Supplementary_Data2.pdf-4-AR
Genes (18): ARAF, ARID1A, ARID1B, ARID2, ASXL1, ATAD2, ATF1, ATM, ATR, ATRX, AURKA, AURKB, AXIN1, AXIN2, AXL, B2M, BABAM2, BACH1

Column: Supplementary_Data2.pdf-4-CDKN1C
Genes (18): CDKN2A, CDKN2B, CDKN2C, CDRT4, CDX2, CEBPA, CETN2, CFTR, CHD1, CHEK1, CHEK2, CIC, CLK2, COL11A1, COL22A1, COP1, CREB1, CREBBP

Column: Supplementary_Data2.pdf-4-EPHA2
Genes (18): EPHA3, EPHA4, EPHB1, EPPK1, ERBB2, ERBB3, ERBB4, ERCC1, ERCC2, ERCC3, ERCC4, ERCC5, ERCC6, ERF, ERG, ERRFI1, ESR1, ETV1

Column: Supplementary_Data2.pdf-4-FOXA1
Genes (18): FOXL2, FOXO1, FOXP1, FRAS1, FUBP1, FYN, G6PC1, GAB2, GABRA6, GALNT12, GATA1, GATA2, GATA3, GATA4, GATA6, GEN1, GGH, GID4

Column: Supplementary_Data2.pdf-4-IL7R
Genes (18): HSD17B4, IL10, INHA, INHBA, INPP4A, INPP4B, INSR, IRF2, IRS2, JAK1, JAK2, JAK3, JMJD1C, JUN, KDM5C, KDM6A, KDR, KEAP1

Column: Supplementary_Data2.pdf-4-MERTK
Genes (18): MAPK3, MET, MGA, MGMT, MITF, MKNK1, MLH1, MLH3, MPL, MRE11, MS4A1, MSH2, MSH3, MSH4, MSH5, MSH6, MSI1, MSI2

Column: Supplementary_Data2.pdf-4-NTRK2
Genes (18): NTRK3, NUDT18, NUF2, NUTM1, NYAP2, PAK1, PAK5, PALB2, PARP1, PARP2, PARP3, PARP4, PAX5, PAX8, PBRM1, PBX1, PCDH9, PDCD1

Column: Supplementary_Data2.pdf-4-PTCH2
Genes (18): PTEN, PTGIS, PTP4A1, PTPN11, PTPRD, PTPRO, PTPRS, PTPRT, QKI, RAB35, RAC1, RAC2, RAD21, RAD50, RAD51, RAD51B, RAD51C, RAD51D

Column: Supplementary_Data2.pdf-4-SH2D1A
Genes (18): SHOC2, SHPRH, SHQ1, SIPA1, SLC28A3, SLC34A2, SLC45A3, SLC7A8, SLCO1B1, SLX1A, SLX4, SMAD2, SMAD3, SMAD4, SMARCA1, SMARCA4, SMARCB1, SMARCD1

Column: Supplementary_Data2.pdf-4-TNFSF11
Genes (18): TOP1, TOP3A, TOPBP1, TP53, TP53BP1, TP63, TPM3, TRAF2, TRAF7, TRRAP, TSC1, TSC2, TSHR, TUBB3, TYMS, U2AF1, UGT1A1, UMPS

Column: Supplementary_Data2.pdf-5-BAP1
Genes (18): BARD1, BCL6, BCOR, BCR, BIRC2, BIRC3, BLM, BMPR1A, BRAF, BRCA1, BRCA2, BRCC3, BRD4, BRF1, BRIP1, BTK, C8orf34, CARD11

Column: Supplementary_Data2.pdf-5-CRKL
Genes (18): CSDE1, CTLA4, CTNNA1, CTNNB1, CTNND2, CUL3, CUL4A, CUL4B, CXCR4, CYLD, CYP11B1, CYP17A1, CYP19A1, CYP2C8, CYP2D6, DAXX, DCUN1D1, DDB2

Column: Supplementary_Data2.pdf-5-ETV4
Genes (18): ETV5, EXOC2, EXT1, EXT2, EZH1, EZH2, EZR, FAM135B, FAN1, FANCA, FANCB, FANCC, FANCD2, FANCE, FANCF, FANCG, FANCI, FANCL

Column: Supplementary_Data2.pdf-5-GLI1
Genes (18): GNA11, GRB7, GREM1, GRIN2A, GRM3, GSK3B, GSTP1, H1-2, H2AX, H2BC5, H3-3A, H3-3B, H3-4, H3C1, H3C2, H3C3, H3C4, H3C6

Column: Supplementary_Data2.pdf-5-KIAA1549
Genes (18): KIF1B, KLHL6, KLLN, KMT2A, KMT2B, KMT2C, KMT2D, KMT5A, KNSTRN, KRAS, LAMA2, LATS1, LATS2, LHCGR, LIFR, LIG4, LRP1B, LRRK1

Column: Supplementary_Data2.pdf-5-MST1
Genes (18): MST1R, MTOR, MTRR, MUC16, MUC6, MUS81, MUTYH, MYB, MYC, MYCL, MYCN, MYD88, MYOD1, MYSM1, NABP2, NBN, NCOA2, NCOA3

Column: Supplementary_Data2.pdf-5-PDCD1LG2
Genes (18): PDGFRA, PHF6, PHOX2B, PIK3CA, PIK3CB, PIK3CG, PIK3R1, PIK3R2, PIK3R3, PIM1, PLAG1, PLCG2, PLK1, PLK2, PLXNA1, PMAIP1, PMS1, PMS2

Column: Supplementary_Data2.pdf-5-RAD52
Genes (18): RAD54B, RASA1, RB1, RBBP8, RBM10, RECQL, RECQL4, REEP5, REL, RET, RFC4, RHEB, RHOA, RICTOR, RIT1, RNF43, ROS1, RPS6KA3

Column: Supplementary_Data2.pdf-5-SMO
Genes (18): SMYD3, SOS1, SOX10, SOX17, SOX2, SOX4, SOX9, SPEN, SPINK1, SPOP, SPOPL, SPRED1, SRC, SRSF2, STAG1, STAG2, STAT3, STAT5A

Column: Supplementary_Data2.pdf-5-UNC5D
Genes (18): UPF1, VTCN1, WEE1, WRN, WT1, WWTR1, XIAP, XPA, XPC, XPO1, XRCC1, XRCC2, XRCC3, YAP1, YES1, YWHAZ, ZBTB16, ZFHX3

Column: Supplementary_Data2.pdf-6-CARM1
Genes (9): CASP8, CASR, CBL, CBLB, CBR3, CBX4, CCDC6, CCNA2, CCND1

Column: Supplementary_Data2.pdf-6-DDR1
Genes (9): DDR2, DICER1, DIS3, DMC1, DNMT3A, DNTT, DOCK2, DOT1L, DPYD

Column: Supplementary_Data2.pdf-6-FANCM
Genes (9): FAT1, FAT2, FAT3, FAT4, FBXW7, FCGR2B, FCGR3A, FGD4, FGF2

Column: Supplementary_Data2.pdf-6-H3C7
Genes (9): H3C10, H3C11, H3C13, H3C14, H3C8, HDAC1, HGF, HLA-A, HLA-B

Column: Supplementary_Data2.pdf-6-LRRK2
Genes (9): LTK, LYN, LZTR1, MALT1, MAP2K1, MAP2K2, MAP2K4, MAP3K1, MAP3K4

Column: Supplementary_Data2.pdf-6-NCOA4
Genes (9): NCOR1, NCOR2, NEGR1, NEIL2, NF1, NF2, NFE2L2, NFKB1, NFKBIA

Column: Supplementary_Data2.pdf-6-PNPLA3
Genes (9): PNRC1, POLD1, POLE, POLG, POLH, POLM, POLN, POLQ, POT1

Column: Supplementary_Data2.pdf-6-RPS6KA4
Genes (9): RPS6KB2, RRAGC, RRAS, RRAS2, RSPO2, RTEL1, RUFY4, RUNX1, RXRA

Column: Supplementary_Data2.pdf-6-STAT5B
Genes (9): STK11, STK40, SUFU, SUZ12, SYK, TAF15, TAF1L, TAP1, WHR1

Column: Supplementary_Data2.pdf-6-ZFHX4
Genes (7): ZMYM3, ZNF2, ZNF217, ZNF703, ZNF770, ZNRF3, ZRSR2
